Paper: PMC4878837
Gene lists read by software from the paper's tables and supplementary files (Rummagene). Names were converted to human gene symbols, whatever the organism studied; row order is not kept.

Column: v1.xml-Table_2-Unnamed_0
Genes (5): RARB, APC, MGMT, CCND2, RASSF1
